Paper: PMC3309605
Gene lists read by software from the paper's tables and supplementary files (Rummagene). Names were converted to human gene symbols, whatever the organism studied; row order is not kept.

Column: v1.xml-Table_I-Unnamed_1
Genes (11): ABHD2, ARFRP1, ARHGAP4, HBA2, HSPB2, KCNMA1, NELL2, SECTM1, SMPD2, VIM, WDR45

Column: v1.xml-Table_II-Unnamed_0
Genes (16): ABHD2, ARFRP1, ARHGAP4, HBA2, HBEGF, HPN, HSPB2, IGFBP7, KCNMA1, MXD4, NELL2, SECTM1, SMPD2, TNNI1, VIM, WDR45
